Paper: PMC9886283 (part 197 of 238)
Gene lists read by software from the paper's tables and supplementary files (Rummagene). Names were converted to human gene symbols, whatever the organism studied; row order is not kept.

Column: Table1.XLSX-target_module_dn_symbol-Unnamed_155
Caption: Click here for additional data file
Genes (2474): AAAS AAR2 ABCA3 ABCC2 ABCC3 ABCD4 ABCE1 ABCG4 ABHD10 ABHD4 ABI1 ABR ACACA ACE2 ACIN1 ACKR3 ACKR4 ACOT9 ACOX1 ACP6 ACSL1 ACTB ACTMAP ACTN3 ACTN4 ACTR1B ACTR3 ACTR6 ACVR1 ACVRL1 ACYP1 ADA ADAM10 ADAM11 ADAM30 ADAMTS1 ADAMTS2 ADAMTS3 ADAMTS6 ADAP2 ADCY7 ADGRA2 ADGRB2 ADGRE5 ADGRL2 ADGRL3 ADH5 ADIPOR1 ADIRF ADK ADM ADRA2C ADRB1 ADSL ADTRP AFDN AGA AGBL2 AGER AGO1 AGO3 AGO4 AGPS AHNAK AIF1 AIMP2 AJAP1 AK1 AK2 AKAP3 AKAP7 AKR1A1 AKR1B1 AKR1C3 AKR7A2 AKR7A3 ALAS1 ALDH1A1 ALDH1L1 ALDH5A1 ALDH8A1 ALG3 ALG6 ALG8 ALPK3 AMD1 AMT AMZ2 ANAPC10 ANAPC13 ANGEL2 ANKHD1 ANKMY1 ANKMY2 ANKRA2 ANKRD12 ANKRD27 ANKRD28 ANP32A ANP32B ANTKMT ANXA1 ANXA6 ANXA7 AOAH AP1S2 AP2M1 AP3S1 AP4E1 AP4M1 AP5S1 APBB1 APBB3 APOM APPBP2 APTX AQP1 AQP7 AQR ARAF AREL1 ARF1 ARF3 ARF5 ARF6 ARFIP1 ARFIP2 ARGLU1 ARHGAP1 ARHGAP19 ARID3A ARL2 ARL6IP1 ARL6IP5 ARMCX2 ARMCX3 ARMCX4 ARMH3 ARNT2 ARPC1B ARPC5L ARPP19 ARSJ ASCC3 ASF1A ASH2L ASIC1 ASIC3 ASMTL ASNSD1 ASPSCR1 ASXL2 ATAD2 ATF1 ATF3 ATF7IP ATG13 ATG2A ATG4B ATMIN ATN1 ATOSB ATOX1 ATP11B ATP13A2 ATP1A1 ATP1B1 ATP1B3 ATP2C1 ATP5F1A ATP5F1D ATP5IF1 ATP5MC1 ATP5MG ATP5MJ ATP6AP2 ATP6V0A2 ATP6V0B ATP6V0E1 ATP6V1D ATPAF2 ATRAID AURKA AURKB AVPR1A B2M B3GALT2 B3GALT4 B3GAT3 B4GALT1 B4GALT7 B4GAT1 BAD BAG3 BAG5 BAHD1 BAIAP2 BATF3 BBS9 BCAM BCL2L10 BCL7B BCL7C BCLAF1 BDH1 BEND5 BEX1 BEX4 BGN BICDL1 BIN1 BIRC5 BLCAP BLTP2 BLZF1 BMI1 BMP2 BMP7 BMS1 BNC1 BNC2 BNIP3 BOP1 BPGM BPHL BRAP BRCA1 BRD3 BRD9 BRF1 BRINP3 BRWD1 BSDC1 BTBD2 BTF3 BUB1 BUB3 BUD23 BUD31 BZW1 C10orf95 C11orf24 C11orf68 C12orf43 C1QB C1orf159 C1orf21 C2CD2L C2CD5 C4BPA C4BPB C8orf33 C9orf78 CA14 CA2 CA9 CABP1 CACFD1 CACNA1C CACNA2D1 CACTIN CACYBP CADM4 CAMK1D CAMKK2 CAMKV CAMTA2 CANT1 CANX CAP1 CAPN11 CAPN15 CAPN2 CAPNS1 CAPZB CARD14 CARF CARHSP1 CARS2 CASP5 CASP6 CASS4 CASZ1 CBFA2T2 CBFB CBLL1 CBR1 CBX1 CBX5 CBX7 CCDC15 CCDC177 CCDC181 CCDC186 CCDC28A CCDC68 CCDC85B CCDC86 CCDC88C CCDC91 CCDC92 CCL11 CCL22 CCN4 CCNA2 CCNB1 CCNB2 CCND3 CCNF CCNG1 CCNI CCP110 CCR5 CCS CCT2 CCT4 CCT5 CCT7 CD14 CD151 CD164 CD200 CD320 CD34 CD47 CD5 CD59 CD81 CD9 CDC123 CDC20 CDC25A CDC25B CDC27 CDC42EP1 CDC45 CDC6 CDCA3 CDCA8 CDH18 CDK1 CDK13 CDK17 CDK20 CDK2AP1 CDK9 CDKL3 CDKN2D CDKN3 CDR2 CEBPD CELF3 CEMIP2 CENPA CENPB CENPE CENPF CENPM CEP135 CEP152 CEP250 CEP55 CEP68 CERS2 CERS4 CETN2 CETN3 CETP CFAP20 CFAP74 CGREF1 CHAC1 CHAF1B CHKB CHM CHMP1B CHMP2A CHMP4A CHMP6 CHN1 CHPF CHPF2 CHPT1 CHRD CHRNA10 CHST1 CHST10 CHTOP CIAO3 CIDEA CISD1 CKAP4 CKAP5 CKMT2 CKS2 CLASRP CLBA1 CLCF1 CLDN5 CLEC11A CLEC1A CLGN CLIC1 CLIC4 CLIC5 CLN5 CLSTN1 CLSTN3 CLTA CLTB CLTC CMAS CMC2 CMTM6 CNIH1 CNKSR1 CNN3 CNNM3 CNOT1 CNOT4 CNOT8 CNP CNPY2 CNPY3 CNTLN CNTNAP1 CNTNAP2 COA1 COA3 COA7 COASY COG4 COL1A1 COL4A2 COL9A1 COL9A2 COMMD8 COMP COPB2 COPE COPS3 COPZ1 COPZ2 COQ2 CORIN CORT COTL1 COX10 COX17 COX4I1 COX5A COX8A CPE CPLX2 CPNE3 CPPED1 CPSF6 CPTP CRABP1 CREB3L2 CRH CRHR1 CRIPT CRK CRLF3 CRYAB CRYZ CSE1L CSF1R CSGALNACT1 CSK CSNK1A1 CSNK2A1 CSNK2A2 CSRP1 CSRP2 CSTB CSTF1 CSTF2 CSTF2T CTDSP1 CTNNBIP1 CTNNBL1 CTNND1 CTNND2 CTNS CTRL CTSC CTTN CUL4B CUTA CUTC CWF19L1 CXCL12 CXCL9 CXXC1 CYB5B CYBC1 CYC1 CYCS CYFIP1 CYP27B1 CYP2R1 CYP3A4 CYP7A1 DAPK1 DAPP1 DARS1 DARS2 DAZAP1 DAZAP2 DBF4 DBF4B DBN1 DCAF1 DCLK2 DCPH1 DCPS DCTD DCTN3 DCTPP1 DCX DCXR DDHD2 DDIT4 DDT DDX10 DDX11 DDX18 DDX21 DDX39A DDX43 DDX47 DDX54 DDX56 DECR1 DEDD DEF6 DEGS1 DEK DENND6B DES DESI1 DESI2 DFFB DGCR8 DHFR DHODH DHRS3 DHX15 DHX16 DHX32 DIO1 DIP2C DIPK1A DIPK2B DKK3 DLD DLG5 DLGAP5 DLX5 DMAC2L DMD DNAAF1 DNAH17 DNAH6 DNAH7 DNAI2 DNAI4 DNAI7 DNAJA3 DNAJB1 DNAJB5 DNAJC22 DNAJC28 DNAJC9 DNASE1L1 DNM1L DNMT3A DNMT3B DNTTIP2 DOC2A DOCK10 DOCK2 DOCK3 DOCK5 DOK3 DOK4 DONSON DOP1B DPY19L1 DPYD DPYSL2 DRAP1 DRC3 DRICH1 DTYMK DUOX1 DUS1L DUSP10 DUSP12 DUSP14 DUSP2 DUSP3 DUSP4 DUSP7 DUT DYM DYNLL1 DYNLRB1 DZIP3 E2F4 E4F1 EBF2 EBNA1BP2 EBP ECH1 ECI2 EDIL3 EDRF1 EED EEF1A1 EEF1A2 EEF1B2 EEF1D EEIG1 EFCAB11 EFHD2 EGFL6 EHBP1 EHF EIF2AK1 EIF2B2 EIF3F EIF3I EIF4A3 EIF4B EIF4G1 EIF5 ELAC2 ELK1 ELMO1 ELOVL4 ELP1 EMC7 EMCN EMD EML3 EMX2 ENAH ENO2 ENOSF1 ENPP4 ENSA ENTPD4 ENY2 EPB41L2 EPB41L5 EPHA2 EPHB1 EPHB2 EPHB6 EPHX2 EPN3 EPS8L1 ERCC6L ERCC8 ERG28 ERICH1 ERN1 ERO1A ERP29 ESD ESPL1 ETFB EXO1 EXOC7 EXOSC4 EXOSC5 EXOSC8 EXT1 EXTL2 EYA2 EZH2 F12 FAAP100 FADS1 FAH FAHD2A FAM110B FAM13A FAM163A FAM216A FAM3C FANCG FANCI FASTKD2 FASTKD3 FASTKD5 FAT1 FAU FBP1 FBXL18 FBXL6 FBXL7 FBXO2 FBXO21 FBXO28 FBXO38 FBXO40 FBXO42 FBXO7 FCGR3B FCHO1 FCHSD2 FCRL2 FDFT1 FEZF2 FFAR3 FGF2 FGF5 FGFBP1 FGFR2 FHOD1 FHOD3 FIBP FIG4 FIRRM FKBP10 FKBP11 FKBP1A FKBP2 FKBP3 FKBP4 FLNB FLOT1 FLOT2 FLRT1 FLRT3 FMNL1 FMO4 FNDC3B FOSB FOSL1 FOXC2 FOXM1 FOXN1 FOXO4 FOXRED2 FRAT2 FRMD4A FRS3 FSCN1 FTL FTO FUT1 FUT6 FUT9 FUZ FXR2 FXYD5 FZD2 FZD3 G3BP2 GAB1 GAB2 GABBR1 GABRA4 GABRB3 GABRD GABRG2 GALNT10 GAN GART GATA4 GATA6 GBP1 GBX2 GCK GCKR GCNT1 GDAP1 GDAP2 GDF11 GDPD3 GEMIN2 GEMIN4 GFOD2 GFUS GGA1 GGA3 GGH GGNBP2 GGPS1 GIGYF2 GIMAP5 GINS2 GIPC1 GIPC2 GIT2 GJA5 GLCE GLMN GLOD4 GLRX GLUL GMDS GMEB1 GMFG GMNN GMPS GNA14 GNAI2 GNAO1 GNAS GNB2 GNE GNG12 GNG13 GNG3 GNL3 GNPDA1 GOLGA7 GOT2 GPAA1 GPC4 GPLD1 GPM6B GPN2 GPN3 GPR135 GPR153 GPR161 GPR162 GPR171 GPR176 GPR4 GPR63 GPRASP1 GPS1 GPSM2 GRB14 GREB1 GRHPR GRIA3 GRIK1 GRIK4 GRIN1 GRINA GRK4 GRK5 GRPEL1 GRWD1 GSDMB GSS GSTP1 GSTZ1 GTF2A2 GTF2E1 GTF2E2 GTF2H5 GTF3C2 GTF3C5 GTPBP8 GTSE1 GYS2 GZMH H1-3 H2AJ H2BC21 HACD3 HADH HAND2 HAPLN1 HAT1 HAUS4 HAUS5 HBP1 HBS1L HDAC2 HDAC5 HDAC6 HDAC9 HDC HDGF HDLBP HEATR1 HEATR3 HECTD3 HELLS HES1 HEY2 HGS HIF1A HIF3A HIGD1B HIGD2A HIPK2 HIRIP3 HJURP HK1 HLA-DQB2 HLX HMG20B HMGCS1 HMGN4 HMGXB3 HMMR HNRNPA2B1 HNRNPD HNRNPDL HNRNPM HNRNPR HOOK2 HOPX HOXA10 HOXA3 HOXB2 HPCAL1 HPCAL4 HPF1 HPGD HPRT1 HS6ST1 HSBP1 HSD11B2 HSD17B10 HSD17B3 HSF1 HSF2 HSF4 HSP90AA1 HSP90AB1 HSPA8 HSPA9 HSPB1 HSPB3 HSPBAP1 HSPD1 HSPH1 HTATIP2 HTR2B IARS1 IARS2 IBTK ICAM1 ICAM3 ICE1 ID1 IDH1 IDH2 IER3 IER5 IFI16 IFI6 IFITM3 IFNAR1 IFT20 IFT70A IFT74 IFT81 IFT88 IGF2BP3 IGF2R IGFBP2 IGFBP4 IGFBP6 IKBKG IKZF2 IL10RB IL17B IL18RAP IL1R1 IL20RA IL21R IL24 IL33 IL36G IL3RA ILKAP IMP3 IMPDH1 IMPDH2 INF2 ING1 INKA2 INPP5E INTS1 INTS13 INTS14 INTS15 INTS3 IP6K1 IP6K2 IPO13 IPO7 IQGAP1 IRAK1 IRF5 IRF9 ISCU ITGA1 ITGA4 ITGAE ITGB1 ITGB1BP1 ITGB1BP2 ITGB2 ITGB3BP ITGB4 ITGB5 ITGB8 ITM2A ITM2C ITPA ITPK1 ITPKC ITPR3 IZUMO4 JAG1 JAM2 JCAD JCHAIN JHY JMJD1C JMJD6 JPT1 JUND KALRN KANK3 KANSL1L KARS1 KAT2B KAZALD1 KAZN KBTBD11 KCNAB3 KCNC1 KCNC4 KCND2 KCNH6 KCNIP2 KCNJ2 KCNJ8 KCNK12 KCNK15 KCNK3 KCNN3 KCNV1 KCTD5 KCTD7 KDELR2 KDM1A KDM2A KDM4C KDM5C KDM6B KDM8 KDR KERA KHDRBS1 KIAA0319 KIAA0319L KIAA0586 KIAA0930 KIF11 KIF20A KIF2A KIF2C KIF3C KIF4A KIFBP KIRREL1 KLF8 KLHDC4 KLHL20 KLKB1 KLRD1 KLRG1 KNL1 KPNA6 KREMEN2 KRT10 KRT16 KRT18 KRT37 KRT8 KXD1 L2HGDH LAIR1 LAMB3 LAMTOR2 LAMTOR3 LANCL1 LANCL2 LARP4 LASP1 LATS1 LCAT LDAH LDHB LEMD3 LGALS1 LGALS3BP LGALS4 LGALS9 LGMN LHCGR LIF LIG1 LILRA2 LILRB2 LILRB3 LILRB5 LIMK2 LIMS1 LIPA LLGL1 LMCD1 LMNB1 LMNB2 LMOD1 LMTK2 LPAR2 LPAR3 LPAR6 LRBA LRIG2 LRP10 LRP6 LRP8 LRRC2 LRRC20 LRRC40 LRRC41 LRRC59 LRRK1 LRRTM4 LSM12 LSM2 LSM3 LSM4 LSM5 LSM6 LSM7 LSS LTBP3 LTBR LUC7L3 LUZP2 LY6H LY96 LYPD3 LYPLA1 LYRM4 LZTR1 MAD2L1 MAG MAGED1 MAGOHB MAK16 MALL MAP1LC3B MAP1S MAP2 MAP2K3 MAP3K4 MAP7D1 MAPK1 MAPK10 MAPK3 MAPK7 MAPK8IP1 MAPK9 MAPKBP1 MAPRE3 MARK4 MAST1 MAST2 MATN1 MAX MBD2 MBNL1 MBTPS1 MCCC2 MCL1 MCM10 MCM3 MCM3AP MCM5 MCOLN1 MCTS1 MDH1 MDM2 ME1 MEAF6 MED12 MED22 MED24 MED25 MED28 MED9 MEF2C MEF2D MEGF6 MEGF8 MEIS2 MELK METTL17 METTL4 MEX3C MFAP3 MFAP5 MFSD1 MFSD6 MGAT3 MGAT4B MGAT4C MGMT MGST2 MICALL1 MICU2 MIF MINDY1 MITF MKNK1 MKNK2 MKRN1 MLEC MLH3 MLX MLXIP MMACHC MMP28 MMP9 MMRN2 MNT MOAP1 MOB3B MOBP MOCS1 MON2 MORC2 MORF4L2 MPHOSPH8 MPRIP MPZL1 MPZL2 MRPL16 MRPL20 MRPL24 MRPL3 MRPL33 MRPL49 MRPS16 MRPS2 MRPS27 MRPS28 MRPS30 MRPS33 MRPS7 MS4A2 MSH6 MSMO1 MSN MSRA MSRB2 MT1F MT2A MTA2 MTF2 MTHFD1 MTHFD2 MTMR1 MTMR12 MTMR2 MTMR4 MTPAP MTR MTSS2 MVP MYBL2 MYBPH MYC MYCBP MYCBP2 MYCT1 MYG1 MYH14 MYH9 MYL6 MYL9 MYO1C MYO5A MYOF N4BP1 N4BP2L1 N4BP3 NAALAD2 NABP1 NACC2 NAGK NAIP NALF1 NAMPT NANS NAP1L1 NAP1L2 NAP1L4 NARS1 NARS2 NASP NBEAL2 NCAPG NCAPG2 NCAPH2 NCK2 NCOA2 NCOR2 NDRG1 NDST3 NDUFA3 NDUFA5 NDUFA6 NDUFA8 NDUFA9 NDUFAF1 NDUFAF3 NDUFAF4 NDUFB1 NDUFB11 NDUFB2 NDUFB3 NDUFB4 NDUFB6 NDUFC1 NDUFS8 NEB NEIL3 NEK11 NEK7 NENF NETO2 NEU3 NEUROD2 NFE2 NFKBIE NFU1 NHEJ1 NHERF2 NHLRC2 NHP2 NID1 NIPSNAP1 NIPSNAP2 NIT2 NKIRAS2 NLGN1 NME4 NOC3L NOL11 NONO NOP56 NOTCH4 NOVA1 NPEPL1 NPEPPS NPIPA1 NPM3 NPTX2 NPY NQO1 NR1D2 NR2C1 NR2F2 NR2F6 NR4A3 NRCAM NRDE2 NRIP1 NRIP2 NSA2 NSD3 NSL1 NSMF NT5DC2 NTHL1 NTRK2 NUAK1 NUCB1 NUDC NUDCD3 NUDT1 NUMA1 NUP133 NUP155 NUP188 NUP205 NUP62 NUP85 NUP88 NUSAP1 NXT2 OASL OAZ1 OBI1 OCA2 OGG1 OGT OLA1 OLFML1 OPLAH OR12D3 ORC5 ORC6 OSBP OSBPL2 OSBPL8 OSBPL9 OSGEPL1 OXA1L OXLD1 OXSM OXTR P2RX7 P2RY10 P2RY14 P4HB PABPC1 PACC1 PACRG PAFAH1B1 PAFAH1B3 PAICS PAIP1 PAK4 PAN2 PANX1 PAQR3 PARL PARN PARP11 PARP4 PARVA PARVB PBK PBRM1 PBXIP1 PCBP2 PCBP4 PCCB PCDH12 PCDH7 PCDHB11 PCDHB3 PCDHB6 PCDHGC3 PCGF3 PCLAF PCLO PCM1 PCMTD2 PCNA PCNP PCNX4 PCSK5 PCSK7 PDCD6 PDCD6IP PDE10A PDE3A PDE3B PDE6B PDE7B PDGFRB PDHB PDHX PDIA4 PDK3 PDK4 PDLIM7 PDPN PDYN PDZD8 PEA15 PEBP1 PECR PEG10 PERP PEX10 PEX12 PEX13 PEX3 PEX5 PEX5L PFAS PFN1 PGAM1 PGM1 PGRMC1 PHACTR4 PHB1 PHB2 PHC3 PHGDH PHLDA1 PIAS2 PIAS3 PIBF1 PIEZO1 PIGB PIGT PIK3C2B PIK3CA PIK3CB PIK3CD PIK3R5 PIN1 PIP4K2B PIP4K2C PIP5K1C PITPNA PITRM1 PKD1 PKIG PKM PKN1 PKP1 PLA2G15 PLA2G2A PLA2G4A PLAAT1 PLAAT3 PLAAT4 PLAGL2 PLAUR PLCD1 PLCL2 PLEK PLEKHB2 PLEKHG3 PLEKHM1 PLEKHM2 PLIN2 PLK1 PLOD3 PLPBP PLPP2 PLXNA2 PLXNA3 PMPCB PNO1 PNOC PNP PNPLA4 POFUT1 POLA2 POLD1 POLD3 POLE POLE2 POLE3 POLR1E POLR2A POLR2D POLR2F POLR2H POLR2I POLR2J POLR2K POLR2L POLR3B POLR3D POLR3G PON2 POP1 POP4 POP5 POP7 PPA2 PPARA PPARG PPAT PPCS PPID PPIE PPIH PPM1E PPM1H PPP1CA PPP1CB PPP1CC PPP1R12B PPP1R13B PPP1R14B PPP1R16B PPP1R2 PPP1R37 PPP1R3C PPP1R8 PPP2R2A PPP2R3A PPP2R5A PPP3CB PPP3CC PPP4C PPP6R3 PPRC1 PRAF2 PRAMEF10 PRC1 PRDM1 PRDX1 PRDX3 PRDX4 PRDX6 PRIM1 PRKAA2 PRKACA PRKAG1 PRKAR2A PRKCI PRKCZ PRKD2 PRKG1 PRMT1 PRMT3 PRMT5 PRPF4 PRPF40A PRPF6 PRPF8 PRPS1 PRPSAP2 PRR14 PRRC1 PRRC2C PRRG1 PRRX1 PRSS53 PRUNE2 PSAP PSMA3 PSMA4 PSMA7 PSMB2 PSMB3 PSMB4 PSMB6 PSMB8 PSMC2 PSMC6 PSMD1 PSMD4 PSMD7 PSMD9 PSME2 PSME3 PSMF1 PSMG2 PSRC1 PSTPIP2 PTBP1 PTDSS1 PTER PTGDS PTGES3 PTOV1 PTP4A2 PTPN11 PTPN12 PTPN13 PTPN2 PTPN22 PTPRD PTPRE PTPRF PTPRK PTPRN PUF60 PUM1 PUM3 PUS7 PWP2 PXDN PXMP2 PYCR1 PYGL QTRT1 R3HCC1 R3HCC1L R3HDM2 RAB11B RAB15 RAB1B RAB20 RAB26 RAB2A RAB38 RAB3D RAB40B RAB4B RAB6B RAB7A RABAC1 RABEP2 RABGAP1L RAC1 RACGAP1 RAD9A RAF1 RALA RALGAPB RALGPS2 RALYL RANBP10 RAP1A RAP2A RAP2B RAPGEF4 RAPGEFL1 RARB RASAL1 RASGRP1 RASGRP3 RASIP1 RASL10A RASL11B RASL12 RASSF1 RASSF8 RB1 RBBP4 RBBP7 RBFOX2 RBM10 RBM14 RBM23 RBM25 RBM34 RBM41 RBM42 RBM47 RBMS1 RBMS2 RC3H2 RDH11 RDH14 RECK RECQL REEP4 REPIN1 RER1 REST RETREG3 REV3L RFC2 RFC4 RFK RFX3 RGCC RGL1 RGP1 RGS14 RHCE RHEB RHOC RIC8B RIMBP2 RIOK2 RIOX2 RIPOR1 RIT1 RLN2 RMND5B RNASE1 RNF10 RNF115 RNF128 RNF144A RNF146 RNF2 RNF31 RNF4 RNF44 RNF6 RNGTT RNH1 RNMT RNPS1 RO60 ROGDI ROR2 RPA3 RPA4 RPIA RPL11 RPL12 RPL13 RPL14 RPL15 RPL17 RPL19 RPL23A RPL24 RPL26 RPL27 RPL27A RPL28 RPL29 RPL3 RPL30 RPL31 RPL35 RPL36 RPL37 RPL37A RPL41 RPL5 RPL7A RPLP0 RPLP1 RPLP2 RPN1 RPN2 RPP30 RPP38 RPRM RPS12 RPS13 RPS19 RPS2 RPS20 RPS23 RPS25 RPS27 RPS27A RPS27L RPS29 RPS4X RPS4Y1 RPS6 RPS6KA2 RPS6KA6 RPSA RPUSD2 RRAGC RRM2 RRN3 RRP1B RRP9 RSAD1 RSF1 RSU1 RTN2 RTN3 RTRAF RUNDC3A RUSF1 RUVBL1 RUVBL2 RXRB RXYLT1 RYBP RYR2 S100A10 S100A12 S100A6 S100PBP SACM1L SACS SAR1B SBNO1 SBSPON SCAMP2 SCAMP3 SCAND1 SCARB1 SCARF1 SCEL SCGB1D2 SCN3A SCN3B SCN4A SCN8A SCRN3 SCYL2 SDAD1 SDC1 SDHA SDHAF3 SDHB SEC13 SEC14L5 SEC24A SEC24B SEC31A SECISBP2L SEH1L SELENOT SEMA3F SEMA4C SENP6 SEPHS1 SERBP1 SERINC1 SERPINA7 SERPINB13 SERPINB6 SERTAD3 SETD1A SF3A2 SFPQ SFXN1 SGCE SGTA SH2B2 SH3BGRL SH3BP2 SH3GL3 SH3GLB1 SHMT1 SHOC2 SHQ1 SIAH2 SIDT2 SIGLEC9 SIK3 SINHCAF SIPA1L1 SIT1 SKAP2 SKI SKIC8 SKP1 SLC12A5 SLC13A3 SLC14A1 SLC16A2 SLC17A9 SLC19A1 SLC19A2 SLC1A2 SLC1A3 SLC20A1 SLC22A5 SLC25A15 SLC25A3 SLC25A5 SLC26A4 SLC27A6 SLC2A10 SLC35A1 SLC35B1 SLC35E1 SLC35H1 SLC38A10 SLC38A2 SLC43A1 SLC49A3 SLC4A7 SLC52A1 SLC6A16 SLC6A9 SLC7A1 SLC7A4 SLC7A5 SLC7A8 SLC8A1 SLC8A2 SLC8B1 SLC9A2 SLC9A7 SLC9A8 SLCO4A1 SLIRP SLIT2 SLITRK3 SLK SMAD2 SMARCA2 SMARCC1 SMARCD1 SMARCE1 SMC3 SMC4 SMCHD1 SMG5 SMG7 SMIM8 SMNDC1 SMOX SMPD1 SMPDL3B SMTN SMU1 SNF8 SNPH SNRNP25 SNRNP70 SNRPA1 SNRPB2 SNRPE SNRPF SNRPG SNTB1 SNTB2 SNUPN SNX19 SNX7 SOCS3 SOD1 SORD SORT1 SOX17 SOX18 SOX21 SP2 SPA17 SPAG7 SPATS2L SPCS3 SPEN SPHK2 SPI1 SPINT1 SPOCK3 SPRED2 SPRY1 SPRY4 SPSB3 SPTAN1 SPTB SPTBN5 SPTSSA SQSTM1 SREBF2 SRGAP2 SRM SRP72 SRP9 SRPK3 SRPX SRRD SRRT SRSF1 SRSF3 SRSF4 SRSF5 SSBP3 SSPN SSR1 SSRP1 SST ST3GAL1 STAB1 STAG2 STAM STAMBP STARD3 STAU1 STAU2 STIM1 STK17B STK25 STMN2 STOML2 STON1 STX4 STX6 STX8 STXBP3 STXBP6 SUB1 SUCLG1 SUCLG2 SUGP1 SULT1A1 SULT2B1 SUN1 SUPT16H SUPT20H SURF2 SWAP70 SYT5 SZRD1 SZT2 TAB2 TACC2 TAF1A TAF6L TAF9B TAGLN3 TANC2 TAPBP TARBP1 TARDBP TARS1 TASOR TATDN2 TAX1BP3 TBC1D15 TBC1D5 TBCC TBL2 TBL3 TBP TBPL1 TBX5 TCEAL2 TCERG1 TCF21 TCF4 TCIM TCIRG1 TCN1 TCP1 TDG TEAD3 TEAD4 TECR TEF TEK TENT4A TENT5C TEP1 TES TESC TESK1 TFAM TFAP2A TFDP1 TFEC TFPI2 TFR2 TGFBI TGIF1 TGM3 THADA THAP1 THAP12 THNSL1 THOC7 THOP1 TIA1 TIMCC TIMELESS TIMM13 TIMM22 TIMM9 TIMP2 TIMP4 TIPIN TIPRL TJAP1 TKFC TKT TLCD3A TLE1 TM9SF2 TMBIM6 TMC6 TMCO1 TMED10 TMED3 TMEFF1 TMEM106B TMEM109 TMEM11 TMEM121 TMEM134 TMEM147 TMEM151B TMEM158 TMEM164 TMEM165 TMEM176A TMEM176B TMEM208 TMEM242 TMEM255A TMEM258 TMEM260 TMEM33 TMEM38B TMEM59 TMEM59L TMEM62 TMEM87A TMEM97 TMF1 TMOD2 TMPO TMPRSS2 TMPRSS3 TMX1 TNFAIP6 TNFRSF17 TNFRSF21 TNFSF15 TNIP1 TNIP2 TNK2 TNNI3K TNS1 TNS4 TOGARAM1 TOM1L1 TOMM20 TOMM22 TOMM70 TOP2A TOP2B TOP3B TOP6BL TOR1AIP1 TP53AIP1 TP53BP1 TPM1 TPM4 TPST2 TPX2 TRAF3IP2 TRAM2 TRAP1 TRAPPC11 TRAPPC3 TRDMT1 TRHDE TRIB3 TRIM14 TRIM2 TRIM23 TRIM26 TRIM27 TRIM28 TRIM32 TRIM36 TRIM45 TRIM46 TRIM5 TRIM52 TRIM62 TRIM66 TRIM68 TRIP12 TRIP4 TRIP6 TRMT1 TRMT112 TRMT1L TRMT2A TRNAU1AP TRO TRPC4 TRPC6 TRPM1 TSC22D1 TSEN34 TSGA10 TSKU TSPAN13 TSPAN14 TSPAN2 TSPAN3 TSPAN4 TSPAN5 TSPAN7 TSPYL1 TSPYL2 TTBK2 TTC19 TTC22 TTC28 TTC39A TTC4 TTK TTLL3 TTLL7 TTYH1 TUBA8 TUBB TUBB4A TUBB4B TULP3 TULP4 TUSC2 TUSC3 TWF2 TXLNA TXNRD1 TYMS U2AF1 U2SURP UBAP2 UBE2A UBE2B UBE2C UBE2E1 UBE2G2 UBE2H UBE2I UBE2J1 UBE2L3 UBE2N UBE2S UBE3C UBE4A UBL3 UBL4A UBN1 UBP1 UBR7 UBXN7 UCHL5 UCK2 UCN UEVLD UFM1 UGGT2 ULK1 UNC13A UNC50 UNKL UPF1 UPK1A UQCC1 UQCR10 UQCRFS1 URM1 UROD UROS USP1 USP11 USP15 USP22 USP25 USP27X USP48 USP7 USP8 USP9X UTP18 UTP3 UXS1 VAMP4 VAPA VAPB VASH1 VAT1 VAV1 VAV2 VDAC1 VDAC2 VEGFB VGLL3 VILL VOPP1 VPS11 VPS13B VPS37C VPS39 VPS4B VPS52 VSIG10 VTI1B VWA8 WAPL WARS2 WASHC4 WASHC5 WASL WBP2 WDR18 WDR26 WDR41 WDR45 WDR62 WDTC1 WFDC1 WHR1 WIPF2 WIPI1 WLS WNT5B WSB2 WWC3 WWTR1 XBP1 XDH XPO1 XPO7 XRCC1 XRCC5 XRCC6 YARS1 YBX1 YBX3 YEATS4 YIPF3 YIPF5 YKT6 YME1L1 YPEL1 YTHDF1 YTHDF2 YWHAB YY1AP1 ZBTB14 ZBTB17 ZBTB3 ZBTB33 ZBTB35 ZBTB39 ZBTB43 ZBTB44 ZBTB5 ZC3H11A ZC3H12A ZC3H13 ZC3H3 ZC3H4 ZC3HAV1 ZCCHC8 ZDHHC6 ZDHHC7 ZFP2 ZFP36L1 ZKSCAN1 ZKSCAN5 ZKSCAN7 ZMIZ1 ZMYM1 ZNF112 ZNF117 ZNF142 ZNF146 ZNF175 ZNF180 ZNF211 ZNF222 ZNF234 ZNF239 ZNF248 ZNF267 ZNF282 ZNF302 ZNF318 ZNF34 ZNF354A ZNF385D ZNF391 ZNF395 ZNF408 ZNF415 ZNF423 ZNF44 ZNF442 ZNF484 ZNF510 ZNF518A ZNF529 ZNF536 ZNF550 ZNF552 ZNF557 ZNF571 ZNF750 ZNF79 ZNF804A ZNHIT3 ZSCAN32 ZWILCH ZWINT
